Paper: PMC6160704
Gene lists read by software from the paper's tables and supplementary files (Rummagene). Names were converted to human gene symbols, whatever the organism studied; row order is not kept.

Column: MGG3-6-749-s003.xlsx-WSCR_variants_anno_nsfp_hg19_mu-Gene_refGene
Caption: and scores that assess deleteriousness of missense variants cataloged in dbNSFP. (Supporting Information Table **S1**)  Click here for additional data file
Genes (25): ABHD11 BAZ1B BCL7B BUD23 CLDN4 CLIP2 DNAJC30 EIF4H ELN FKBP6 FZD9 GTF2IRD1 GTF2IRD2 LAT2 LIMK1 METTL27 MLXIPL NSUN5 POM121 RFC2 STX1A TBL2 TMEM270 TRIM50 VPS37D

Column: MGG3-6-749-s006.docx-0-Gene
Caption: purposes. The top five SNPs from each association are reported in Supporting Information Tables **[Link]**  Click here for additional data file
Genes (9): ANK2 ARID1B CAPN12 CHD7 GABRA5 GRIN2B ILF2 PHF2 TRIO

Column: MGG3-6-749-s005.docx-0-Gene
Caption: purposes. The top five SNPs from each association are reported in Supporting Information Tables **[Link]**  Click here for additional data file
Genes (7): BAZ1B ELN GTF2IRD1 MLXIPL RFC2 TBL2 VPS37D

Column: MGG3-6-749-s004.xlsx-ASD_variants_anno_nsfp_hg19_mul-gene
Caption: seen in WS. We called 1,367 variants in the 71 genes (Supporting Information Table **S2**)  Click here for additional data file
Genes (77): ACHE ADNP AKAP9 ANK2 APH1A ARID1B ASH1L BCL11A CAPN12 CHD2 CHD7 CHD8 CTTNBP2 CUL3 DIP2A DMD DNMT3A DSCAM DYRK1A ELOA2 ERBIN ETFB EVI2A FMR1 FOXP1 GABRA5 GABRB3 GIGYF1 GRIN2B ILF2 INTS6 IRF2BPL KAT2B KATNAL2 KDM5B KDM6B KLLN KMT2C KMT2E KMT5B MBD5 MECP2 MFRP MIB1 MYT1L NAA15 NCKAP1 NF1 NINL NLGN3 NRXN1 OMG OR52M1 P2RX5 PHF2 POGZ PTK7 RANBP17 SCN2A SERPINE3 SETD5 SHANK2 SHANK3 SLC6A1 SPAST SYNGAP1 TBR1 TCF7L2 TNRC6B TRIO TRIP12 TSC1 TSC2 USP45 WAC WDFY3 ZNF559

Column: MGG3-6-749-s007.docx-0-Gene
Caption: purposes. The top five SNPs from each association are reported in Supporting Information Tables **[Link]**  Click here for additional data file
Genes (14): ARID2 ATP9A DMPK HLA-B PCTP SCAF11 SLC1A4 SYNM TGM6 TUBA3C WBP2 ZBTB42 ZNF30 ZNF792
